Source: Rummagene, which extracts columns of genes from supplementary tables. Genes are given as human symbols even where the study used another organism, and not in the table's order.

Genes (1496): GOLGA8B, BBOF1, SDC1, SEC14L5, ELAPOR2, HTRA4, LINGO4, ADAMTS10, ACOT7, NEIL1, CAMK4, MYO16, BUB1, ZNF737, PCSK1N, ABO, SPON1, PTTG1, H4C16, ASB15, H2AC11, EFCAB6, FAM167A, TGFBR3L, IL23A, DNAH8, TSPAN18, NIPSNAP3B, NECTIN3, PIM2, PCED1B, TSHZ2, SUPT3H, AKAP19, CKS1B, PCP2, ESPN, PLEKHG1, STAMBPL1, MMP23B, KRT18, E2F7, RORA, MACROD2, GPAT2, HMCES, ZNF367, DTX3, H3C12, LAT, C16orf82, TSPAN15, TRIM47, AQP11, CHST10, HTN1, RTP5, DIPK1A, F2R, KLRC2, DUSP5, FBF1, C20orf204, CCDC136, GNAS, OXT, XCL2, CARMIL2, CFH, GNAZ, ORMDL3, FAM186A, SLC25A42, RBPMS2, IL2RB, TRAP1, FAM50B, COL6A2, NIPA1, IRX3, CENPU, ZNF232, OSBPL10, DNAJC5B, KDF1, NECAB1, SAMD3, CIMAP3, POU2AF1, MTERF3, BICDL1, C8orf74, MDGA1, NOC3L, ACY3, ZNF141, CIB2, WDR89, PTPRG, CASP3, RNF157, ASNS, VWDE, DLGAP5, SCML4, POLD2, RFC3, SLC10A3, TBCC, HPDL, SHCBP1, MBOAT4, TMEM221, BSND, GLYATL1B, SAMD12, PIP, TMEM182, SWI5, RAB30, CACNA2D2, BCL2, GNL3, POLQ, ZEB1, MAGOHB, ICOS, AMN, DIPK1B, TTC24, TMEM25, TNFSF4, CHMP7, SLC37A1, NEFL, ABCB1, ADAM23, CDC20, PRF1, C4orf17, TOX, TIFA, TUBB4A, ABCA2, GCSAM, TKTL1, FGFBP2, KIR2DL3, MOB2, BTBD6, COL19A1, TSPYL4, PHB1, POLR2H, GCSH, FRK, ZNF420, TOP6BL, MTX3, ZNF460, TRIB2, KLRF1, APOBEC3H, MKI67, KLHL3, ARL2, LRRC37A, PPP1R14B, GLI1, UAP1, SEL1L3, C2CD4D, APBB1, SEC61A2, CD247, LRIG1, ADTRP, POLR1E, NCR1, PGBD2, ZNF550, MTFP1, FAM117A, CATSPERE, COL4A4, DYNAP, MMD, KLHL11, ACOT4, AJM1, FFAR1, SIRPG, OFD1, ARHGEF35, PHF1, HOXB4, HYI, ARMCX6, TCL1A, PNMA1, GNG8, AMIGO2, LAMP5, PTCH1, KCNH8, KLHDC1, USP44, FOXP3, DOK6, C12orf57, SERF1B, KLRB1, GIPC1, MGAT3, GPR3, WFS1, ZSCAN18, SLC9B2, CAMK2N1, ANGPT2, SMYD3, DOK7, STMN1, ROBO3, KATNAL2, FCRL1, NAP1L5, WDR35, ATOSA, CD80, MTHFD1L, DLG2, GPR15, CENPA, GZMA, GCC2, BBLN, MAGI3, GALNT12, INPP4B, ESR1, PLEKHF1, KIR3DL1, APOLD1, GATA1, PRRT2, CHN1, TRPC1, GNAO1, PMVK, ZNF256, DYNC2I2, SNX22, AGPAT5, ANKRD36C, IMMP2L, FEN1, SPOCD1, SYNPO, IGSF8, C1QTNF3, TIMD4, C12orf42, TLCD3A, ATG9B, RTKN2, LTA, SORBS1, PPM1K, SNTA1, DDX11, ISG20, ITGB7, ZFYVE28, NECTIN4, SRSF8, SLC12A2, TNFRSF25, KLF8, DACT1, CSRP2, B3GAT1, FCRL2, PRCD, SLC6A16, KAT2A, BAG2, GRB14, LARGE2, MCM6, SETBP1, ANK1, GFI1B, PTPRK, FAM184A, PPP1R14A, PDGFRB, ABCC4, ST6GAL1, TK1, RGPD5, PBX4, ARL4D, JAM3, FGF7, MB21D2, TCEAL2, GPR171, ZNF616, TMEM14A, IFNLR1, NOP56, PAPPA, ANKRD36, TNRC6C, AGAP2, ULBP1, CD69, H2BC11, SLC1A6, PITPNM2, TTC22, WNT7B, PARD6A, RHOBTB2, CDCA2, CD320, HEMK2, ID3, CHIC1, FAM177B, ANO9, OR4F17, HCN2, AARSD1, FBXO10, CDK1, DIP2C, TSPAN5, CD200R1, ABCD2, UBA5, FAM3C, SOCS1, PARP16, COL6A3, ZC3H11A, LILRA4, RBM11, UBASH3A, CLIC3, BICD1, ZNF331, MGAT5, SOX8, ST6GALNAC4, TWNK, ZCCHC18, SUSD4, PDE3A, BTLA, TMEM273, CDKN3, LIM2, EBP, SMKR1, DCTPP1, SYNE2, AGAP1, PER3, SLC9A3, ISCA1, FAM171A2, ENO2, RGMB, TRMT13, LDOC1, LZTS3, NPRL3, BACE2, UBE2C, CACNA1I, CALY, POMC, CCNB2, CCDC66, NFATC2, NDNF, GFPT2, HAUS5, ZHX2, PRUNE1, NLRP7, GREM2, PDE5A, CTNNAL1, CXorf58, PHOSPHO2, COL9A2, TECRL, CNTNAP2, SVIP, POLE2, NMB, SGCE, FAM227B, KLHL14, RPA1, ZNF837, ZNF607, REDIC1, CACNG2, SHISA8, C5orf34, PRKCQ, FAM153A, CCDC184, PLEKHB1, CD3G, SYNM, TRAT1, EMC9, GYPC, HOXB3, ZNF416, CHAD, RGPD2, SSTR3, GINS2, SSPN, KRTCAP3, SATL1, SMIM1, SLC4A4, OPTN, NME7, NEK8, PTGDS, RLN1, TTK, EPS8L2, IQCM, RPL39L, PKIG, NDUFAF6, SYTL1, ANKRD9, AGFG2, CABP5, ANGPT1, DTNB, FDX2, FRMD5, HBA1, AIG1, NUF2, STRIT1, H2AC8, PRIM1, MMRN2, OCM, TMIGD2, H3C1, DENND2B, MAL, PCSK6, MAB21L3, TNFRSF13C, LSR, ISM1, KHDRBS2, OSBP2, H2AC12, MYB, ZNF600, CYB561D2, LDHB, AJUBA, ZNF726, HSD17B8, CBY1, CCSER1, KLRG1, SLC2A1, TBX15, CHRM3, HLA-DOB, TEX9, SEMA7A, STEAP1B, FHL1, LDB2, TSPYL5, SLC38A11, NT5E, CD3E, DBNDD1, ATP8A2, SLC38A5, H3C7, CARNS1, PPP1R9A, FGF9, ITGA6, TMEM212, ZNF287, SLC38A1, KIF2C, TEDC2, SLC25A4, CD5, LIMS2, THEM6, LENG1, ACKR4, SSX2IP, SCGB1C2, CNKSR2, ZNF10, ZNF92, MTERF2, BTN2A2, TCEA3, CCR10, GKAP1, KCNA3, PNMT, PRTFDC1, TET1, OR2M3, STAP1, TCF19, HLF, NRL, ATP6V0E2, RHEBL1, KLRC3, CDC14B, H1-3, FXYD7, OR51E2, LRRN3, CDK5RAP2, ENTREP1, GZMB, H3C3, IGF1, GRK5, ABCA10, AK5, EBF1, SLC7A1, SMC2, BAALC, PMEPA1, ZAP70, GRAMD1C, HPCAL4, SPAG4, MAP4K2, MYBPC2, SLFN12L, CMSS1, CBR3, AHI1, TIMCC, BOK, KRT1, MRPL22, CENPV, LARGE1, SMIM5, CNFN, H2AX, STRBP, METAP1D, RIMS1, CIROZ, MTRFR, SIX1, RHOH, TP73, DPP4, GPX7, EGF, DSP, GNB5, ARMCX2, TBXA2R, ABLIM1, TSLIG3A, SEMA3G, ST6GALNAC1, CNTN1, FLT3LG, LRRC7, MAD2L1, PASK, SERPINE2, TMSB15B, MREG, SCFD2, KIF20A, ZNF606, GOLGA7B, FAM111B, PRKACB, MICAL3, LRP6, LOXL1, IFRD2, DIRAS1, AFDN, C17orf67, HOMER2, SORBS3, DPF3, CDC45, CD24, CCNB1, TMEM238, MORC4, H1-5, CLYBL, KRT72, IL7R, CNKSR1, CNR1, LY9, ZNF883, H2AC14, NDFIP2, ANKRD13B, SPIN2B, CENPK, ENOX1, NT5M, ZNF254, LDLRAP1, C9orf153, TMEM117, WFDC11, C5orf63, CD70, GRIP1, CXCR6, SIT1, ABCB9, MMP28, SPINK2, TNFRSF18, DLG3, ANKRD55, AXIN2, ETS1, FCRLA, SYT1, CTSW, TMED9, MYZAP, PMEL, DRC2, C10orf95, DNPH1, PARD3, IFT57, TNFRSF13B, MAB21L4, GRAP2, IFNG, RAB11FIP5, IMPDH2, H2BC5, ZBTB32, PRR7, ZNF594, ADGRG1, TC2N, TDRP, RBM38, LPAR5, OR2T12, PRMT5, FUT9, SPIN3, RSPH9, CEP72, WDHD1, ZNF471, ZNF239, CDO1, KIF20B, ZNF578, IGFBP4, CORO2B, PSMA8, SLC16A2, ASTE1, NMT2, SPDYE1, GZMM, PLOD2, LRBA, CYGB, HSPD1, OXCT2, PAFAH1B3, CHPF, LY6G5C, IQCF3, TXNDC5, AQP7, THOC3, CENPT, ARID5B, CYP2U1, KLRC1, SLC24A3, NR2C2AP, CFAP20, LMTK3, NCOR2, SLC22A23, FMNL3, RAPGEF5, SP140, OR5AN1, TAT, AIRE, TBX21, TSEN54, KDR, ECM1, TMEM200A, RBFA, RAB39B, TDRD15, BMP6, FOLH1, RPA3, PHGDH, ZNF683, PAOX, IL2RA, RETREG1, NT5C3A, JAKMIP2, KRT2, HOOK1, CCDC102B, BDH1, NCAPG, TNFRSF17, ZDHHC23, TNNC2, LAG3, SLC4A10, FANCG, CCDC191, SOX5, CRIP2, CARD11, DCLRE1A, CCDC152, FAM171A1, JSRP1, NXPH4, USP51, SLC27A2, PDCD2L, HSF5, BLK, AURKB, CR2, TNNC1, SKAP1, MAGED2, ZNF830, RAB4A, AMIGO1, HABP4, CRYBB1, GSPT2, FBXL16, NRG2, SPMIP11, PLCG1, HSD17B14, PBX1, TMEM243, PARP15, COBLL1, UBE3D, ZNF711, PYCR1, CCNA2, B3GAT2, WNT7A, SMYD5, GLCCI1, RLIG1, LMAN1, PRAG1, ITPR3, LEF1, TMEM237, DNAH11, ATIC, PDZD4, CDCA5, SDK1, SNX25, METTL18, SNURF, CLEC17A, NRTN, NCR3, EPHX2, SLC22A17, ODC1, HSH2D, ADAMTS16, TRAF4, OR7A5, ESR2, MAGEH1, TCF7, GPR135, CD19, CDCA7L, DTL, PDGFD, MYBL1, TESPA1, VEPH1, CD40LG, ERLEC1, PTPN4, TJP3, NEIL2, SEMA3A, CCDC167, ZSWIM5, UGT8, PYHIN1, NUDT8, CD226, ITM2C, ELOVL7, PIK3C2B, NEXN, MYOM2, RMI2, VPREB3, NCAPH, GATA3, NOG, TUBG1, PLPP5, AQP6, THEMIS, TFPI, GZMH, GPM6B, IFI27L1, TYMS, ZNF831, FKBP6, GMNN, NELL2, DUSP4, PDCD1, TARS3, CCR7, PNMA3, CDR2, SCX, NAT8, CAV1, NCK2, LYG2, SEC14L2, SYTL2, PHEX, PRDX2, SNPH, ZXDA, EPPK1, COL5A3, TAF4B, FUT8, SAXO2, STAT4, RBPMS, OXCT1, RFC4, ACER1, MEOX1, ASXL1, SGO1, AFAP1L2, CDCA3, PTGDR, KCNN1, CDC6, WDCP, PRH1, BEND5, E2F5, DOCK9, PRDM9, MOXD1, FCGBP, CPA5, RAB25, ZDHHC21, AEBP1, LRRIQ3, RNGTT, BLNK, HAGHL, MAP3K9, NUTF2, STK17A, BOLA3, REM2, CDC50B, DISP1, LRRC56, PPP1R16B, PTPRCAP, DNM3, NETO1, SERF1A, GPR153, SOX12, ZNF418, RAB6B, THBS4, AQP3, HSPA13, FBXO32, DUOX1, CLSTN2, PARM1, MS4A1, PLXNA4, LCK, AZIN2, SLAMF1, ARL14EP, AGPAT1, BAIAP3, WDR27, PLAAT2, CD79A, FEZ1, MYCT1, MTG1, NPIPB4, LMNB2, NAP1L3, ACYP1, TSTD1, RHPN1, ZNF853, MAGEE1, RNF31, GNG3, WNT10A, CEP70, SH3YL1, LAIR2, PBK, CYP2F1, MAP2, TUBA1B, TSPYL2, PLEKHA6, H3C2, PAX5, FAM24B, MUC20, ZNF30, TNK1, ABCB4, TEAD2, SLC41A1, SAMD10, OSGEPL1, FSIP2, JADE3, MIP, EDAR, XCL1, AP3M2, SLC16A11, RINL, CACNA1C, RAB33A, SELENOM, SPNS3, CALD1, C11orf65, MCUR1, QRSL1, ENDOD1, BEND6, EVL, TMEM140, RRAS2, POTEC, HEMGN, PLCH2, COL18A1, TCTN3, ZNF107, LY6E, MYOT, ADPRM, ARHGAP42, GNLY, WNT16, RPUSD2, ZNF138, GOLGA8A, SPC25, CPNE7, ALKBH2, FAM241B, OR1A1, IKZF3, HIBCH, ZNF567, BEND4, GALNT14, TRIP13, GAMT, GPR150, HIP1R, ENKUR, UCHL1, ATP8B2, GUCY1A1, COX11, CCDC169, WNT5B, TMIE, EDA, ANGPTL1, HBQ1, ADK, SMAGP, OXNAD1, RNF113B, PEG10, GPR68, CYP2C9, ABCF2, SLC35F2, OLFM2, TRIM32, PRAP1, HMGN1, C1orf198, TMEM263, ANKAR, AIM2, P2RX5, H1-1, BEX5, RRM2, MICU3, CHRNA1, TPRG1, FCRL5, TRABD2A, ASPM, RAMP1, PSAT1, CTLA4, LBH, JAKMIP1, DTX1, DLL3, H3C8, XKR6, OIP5, RRP9, AEN, AQP10, VEGFB, DENND11, FAHD2B, WDR76, TTC12, METTL1, RGS13, GPR19, PRSS16, TMEM267, LRATD2, IKZF2, TNFSF9, KCNN3, PCBP4, ZBP1, GPR55, ZCCHC7, EID3, NSMCE3, CCDC34, ZFYVE9, SH2D1A, DNASE1L3, TMEM106C, TPD52, ADGRG5, SOBP, PNPLA7, PCDHB13, KLC2, PLXNA1, DSEL, GFI1, PTP4A3, RHEX, APOBEC3F, LRRC39, TMEM177, P2RY10, TRAIP, ZNF827, KIR3DL2, ABHD14A, FCRL3, NBL1, ASTN2, RAD51AP1, TAL1, ANK3, ANKRD31, LGMN, CDC25A, CDC25B, KIR2DL1, KLHL32, GATM, FA2H, BIK, PAWR, KIF5C, PEX3, PEBP1, PDE9A, IL24, NME4, IFT70A, MFSD2B, CCDC138, PI16, MLF1, DNAAF2, MEI1, BHLHE41, LAPTM4B, RUSF1, MATR3, DZIP3, CELSR1, DDR2, PAX3, HID1, ZNF248, CCND2, HRK, IL32, TBC1D19, CLIC5, CIT, TPX2, PRKAR1B, BUB1B, ZNF253, RPS4Y2, RASA3, ATP8A1, H4C4, EML5, FCRL6, EZH2, MCM2, SRPRB, TMEM40, ADAMTSL3, DEPDC1, AIFM2, SLC25A23, C12orf75, MACROD1, CD3D, AKR7A2, RASGRP1, DERL3, KCNH2, ENPP5, CD8A, SNRPN, OBSCN, RHBDL1, SPINDOC, NLRC3, GMPPB, SRM, H1-2, TROAP, UBE2S, KIZ, GPR174, GPRC5D, PERP, LIX1, NDUFAF4, DTYMK, THEM4, H4C3, WDR54, NR3C2, KIF21A, KLRC4, ADCY3, BFSP2, ZNF14, ZDBF2, PPP2R2B, FAM181B, MZB1, CHL1, PKIA, IL12A, CD200, C17orf100, CENPM, SPON2, KIR2DL4, H2AC4, CXCR3, NPM3, PCDHB16, P2RY14, NPIPB11, HGD, SERPINI1, ZNF134, GOLPH3L, FBLN7, H2AC17, BCL7A, ANKRD33B, SP4, KIFC3, UTS2, USP18, MIF, FCRLB, CD274, MMP11, CD27, CLMB, MAP9, BRIX1, CNN3, ECRG4, RGS5, ST20-MTHFS, PPP3CC, SCN3A, ZBTB46, MATN1, MYBL2, LRP2BP, CD8B, HMMR, TGFBR3, ZNF821, OCIAD2, GZMK, RLN2, IGSF22, TMEM204, CEP128, SPATA4, BACH2, CDCA7, CD81, ZNF300, FCMR, SUSD3, FBLN2, S1PR1, SYCE1L, LINC02210-CRHR1, WEE1, TOP2A, EXTL2, CARMIL1, REG4, ILK, TAFA1, LIN9, DYDC2, CFAP210, TMEM163, AGBL3, A2M, CLSPN, CNST, CISH, FHIT, TUBA4A, ZNF165, FASLG, DNAJC27, UBE2T, SH2D2A, PARP1, GPRASP1, PYCR2, DTHD1, POF1B, FAM169A, SPP2, CRYZ, H3C10, PPP1R3F, IL7, ZNF860, MND1, ANKRD18A, SOCS2, ODF2L, EIF2AK1, DNAJC9, EGLN3, ECHDC2, LIG1, SPOCK2, SEPHS1, TIGIT, GALNT17, ISYNA1, NT5C, ZWINT, SFMBT1, ZFP3, FBXO2, TSPAN13, E2F1, H2BC9, SLC39A3, E2F8, KISS1R, ZNF814, ELOVL4, MCM3, C3orf52, FIGNL1, RFESD, TMEM64, CCNE1, ZSCAN26, DUSP14, IGLL5, PCLAF, TOX2, MCM4, MAP4K1, DNAJC12, STMN3, BEX2, ZNF507, N4BP3, SPTSSB, ZNF671, TCF3, HKDC1, ASB2, FBLN5, IMMP1L, MCM7, OR5B2, INKA1, SPATS2, PXDC1, RASGRF2, ACVR1C, ARHGEF5, TNFRSF4, KLF12, CD72, CTSF, IRF4, GCNT4, PLAAT1, FKBP11, POC1A, IL2RG, NDRG4, DSCC1, THAP7, MRPS26, DNAAF4, OR2F1, NSG1, KCNQ5, FAAH2, CHTF18, TMEM171, CENPF, BEND2, KIFAP3, FNBP1L, CDKN2AIP, RIC3, CD96, MRPL39, LYRM9, SLC17A9, MEIS1, S1PR5, SCGB3A2, ATXN7, PBXIP1, TENM1, SMC4, KLRK1, CDIP1, PF4V1, EEIG1, PLCXD2, PODXL, CYP46A1, FGF22, SMARCB1, CHAC2, TMCC2, SDK2, ADAMTS6, HOXC4, H2AC13, GDF11, TRMT11, EDARADD, H4C9, REXO2, PJA1, TENT5C, ZNF610, PRR5, NEXMIF, TPM2, KIF2A, EFCAB7, C3orf18, EOMES, SLAIN1, ITM2A, CRIP3, TMEM121, CLEC2D, SIDT1, SLC25A38, TSTD2, PRG4, ZNF224, TMEM156, PZP, ARMCX3, B9D1, NAP1L2, DEPDC1B, CCDC102A, DSC1, CCNE2, STRADB, SLAMF6, ZNF512B, KCNK12, RAD54B, SCGB3A1, DUSP15, ALDH18A1, EFCAB13, IPO11, IGFBP3, CENPS
Column: mmc4.xlsx-blood_myeloid_blacklist-Gene_Symbol
Caption: Tables S5, S6, and **S8**  Table S8. Blacklisted genes for a given cell type for the scRNA-seq analysis, related to Figures 5, 6, and 7

Genes (1987): PITX1, ARHGAP6, TMEM170B, MFSD1, TDRD6, C6orf132, CTTNBP2NL, EREG, SLC49A4, RAB7B, SORBS2, CYP26A1, MBOAT2, GAS2L1, RHOC, TLR2, DNAI3, NDST1, CCDC74B, STX3, ZSWIM4, PTPRO, NRIP3, DCSTAMP, BMAL2, DPCD, RNASE6, BCL2L2, COX5B, PTGES, CLCA4, CLXN, CLEC4D, PLXNA1, PCLO, AGFG1, ARHGAP21, PALLD, PLA2G4A, MAP2, TMEM37, TSNAXIP1, CAPN8, RGS18, FBLN1, CLEC12B, CYP4B1, CFAP91, CYP27A1, ZNF697, NID1, ZC3H12C, SLPI, SLC6A9, BTK, DEGS2, LY86, CENPW, NPL, SYT8, LXN, MCU, TPSD1, KRT15, CNFN, NR1H3, HTRA1, TYMP, LAMC2, NAT1, MYCL, SPINK5, DNAI1, PLPPR2, SPARCL1, LRRIQ1, PTN, ADORA2B, ERN2, AKR1C1, GRN, HEXB, HOATZ, RALB, EDNRB, PLEKHG7, CIMAP3, CKB, MUC5B, THBS1, PXDC1, ASAH1, KRT6B, VTCN1, ANKS6, ISL1, SPIRE1, SRD5A2, LMTK1, VILL, CCDC17, KLF10, ADAM15, SPINK7, TIMP2, SCD, STXBP2, RHOU, TPPP3, ADIPOR1, PRR15, INSR, EPB41L4B, LRRC10B, PFKFB4, SIPA1L2, CHST15, EBI3, ENKUR, CEP170B, PSCA, CD72, FAH, FAM229B, SPEF1, GPR153, FCN1, NEURL3, SEMA4A, TMEM92, IQUB, BLNK, CSF1R, ECM1, TCIM, TSKU, ARHGAP42, PDGFB, DNAH10, IFI30, CUEDC1, CLEC1B, LHPP, CYP1B1, GLUL, IL6, FGFBP1, UBTD2, TBC1D9, CD68, SGTA, SPHK1, UNC5B, CD300E, CCL18, GJB3, CXCL17, CFAP53, SH3GL1, CIBAR2, ITGB4, DMRTA1, CCDC170, MUC4, C19orf38, IRX5, SOX21, TAX1BP3, UACA, CLEC11A, CAP2, ARHGAP32, CCND1, PCOLCE2, AKR1B10, PVR, PHLDA1, GEM, KRT13, TBC1D2, CREB5, CTDSPL, FGL2, LRATD1, RNF144B, FCGR3B, ZNF334, MDFI, SDC2, VSIG10L, AMOT, PAX5, RSPH14, CLEC10A, GNG5, NFIC, TIMP3, SCGB2A1, ATP6V0B, MAP3K7CL, LRP11, SIX1, EGR3, LTBP1, CTNNA1, RAMP1, MMP28, SPINT2, SFN, DEFB1, LRRC46, KLK6, LILRB5, UNC13B, ZFHX2, RP1, EGFL6, MMP1, TNFRSF13B, SAA2, TGFBI, BMP2, PLBD2, FGF14, KIF9, SPR, OAS1, DYNLRB2, EFHB, ATOX1, TEX9, TUSC3, LGR4, TMEM238L, CFAP45, RASAL2, LAMB3, CRYM, KLF4, GPR162, DYNC2I2, TMEM190, ZNF205, ARHGEF16, SERPINB3, TMEM205, NCEH1, KRT80, NME5, PODXL, LGALS2, DNAH12, RHOBTB1, SLC13A3, ZNF185, TRAF4, SLCO2B1, OSCAR, MRC1, IRF6, LEMD1, PTPRZ1, PSENEN, FTH1, OLR1, EGFL7, RHEX, NEDD4L, ADAMDEC1, GRB7, PADI2, CD59, BST1, TENT5A, PAPSS2, APLP2, MESP1, THBD, CEMIP, SMS, SLAMF9, GJB4, EPS8L1, SDC4, CYP2F1, MYO1E, FUT6, GRHL2, JPH1, PDLIM5, CFD, HBEGF, DYSF, ITGB5, CLDN10, HLA-DOB, CFAP161, VAV2, RHOBTB2, INAFM2, TMEM255B, FAM20C, DOCK4, ANG, PLPP3, ZNF804A, ALOX15, DAPP1, NFE2, OTOA, SDS, TRIM25, ABCA13, HEBP2, NKX2-1, SIX4, TLR1, FOLR3, TMEM38B, SMPDL3A, TM4SF1, PDZK1IP1, TMPRSS2, PRRX2, CTSA, CFAP43, TFEC, NDRG2, HLA-DMA, SIX2, CDCP1, ME1, ST14, STK40, ZNF608, DAW1, SOX2, ALDH3A1, CTSS, MRAP2, C3orf52, FXYD3, CD36, SLC22A4, TMT1B, TNFAIP6, LGMN, RARB, DLL1, SLC1A1, CAVIN2, CD109, CD164L2, MAP6, RIIAD1, PIM3, ITGB3, C1QC, MAL2, CRABP2, SNX8, BPIFA2, EPHX3, CDC42EP5, LRP1, SEMA3F, SERPINB11, FBXW10B, MGST2, CXADR, ECE1, CREB3L1, RARRES1, NKX3-1, ANXA3, OAF, SLC2A10, PRDX5, ADGRF4, CD300LB, AK8, MYO1D, SLCO4A1, LARP6, GLA, ICAM1, SPDEF, CYP2S1, WDR38, NUDT12, GATA2, GPNMB, ARLN, PPIF, GRTP1, ASAP2, CFAP58, XDH, DHRS9, HCAR2, MYH14, ADGRE1, MECOM, DUSP3, CIBAR1, CCDC190, TMEM54, CDYL, RNF152, ADAM28, CTNND1, SPARC, AK7, TSC22D1, SLC2A6, FA2H, HSPA1B, LRRK2, PROM1, ARHGAP24, KRT18, PHLDA2, NTN1, RRAD, MCEMP1, PKIG, FGD6, NQO1, FKBP9, PLXNB2, ARL5B, TCL1A, CTTNBP2, MAP3K8, PTHLH, ID4, DNAI7, CYSTM1, ARHGEF37, ASRGL1, ADAP2, C1orf53, FANK1, TSPAN6, KCNE1, OVOL1, ZNF117, PROK2, MAP7, SNX18, BAMBI, GALNT12, BAALC, CEACAM4, SACK1D, VWA1, CASP5, BPIFA1, SPRR2D, LILRA6, PLCB4, SERPINB13, ARHGEF10L, CD276, ADGRG6, BAIAP2, DAB2, LIPA, RHBDF1, AMN, HMOX1, TEAD1, ABCA1, C5AR1, RNF130, H2BC11, RASSF4, ALOX5, MTSS1, DOK3, PLXNA2, ACSL1, SLC29A1, ABCG2, VASN, APP, JDP2, KLK7, COBL, NEK6, RRAGD, ACP2, TUBB6, IL36G, GALNT14, MATCAP2, CATSPERD, SLC31A2, PWWP2B, VAT1, MORN5, DMXL2, ARHGAP39, LDLRAD3, ZNF703, RENBP, TSPAN15, SCNN1A, ADM, CALML3, BDKRB2, FLT3, PIERCE2, ANKFN1, STAB1, MAP1LC3A, SERTAD2, FUCA1, AP1M2, GLRA3, GPC4, FUT3, DCBLD2, SNX7, NR2F2, FAM3B, PI3, PCGF2, DNASE1L3, TMPRSS11E, PF4, CDKN1C, HOMER3, CYP4X1, ITPRIP, CXCR2, WASL, H1-0, S100A16, RPTN, TUSC1, MUC1, CCRL2, IDO1, NIBAN2, CCK, INHBA, CD33, TMEM98, PDXK, MSLN, NAV2, LYPD2, RAB34, SLC6A8, NEK11, CFAP300, LAMA5, CRLF1, ALCAM, FCGRT, PRSS12, PLAAT2, CD1D, VPS37C, SHISA2, SEMA6B, WWTR1, VWA3B, COBLL1, TNNT1, VWA3A, VMO1, KCTD12, FLG, CXCL8, B3GNT8, GCOM1, TFF3, GRHL3, FCRLA, ADORA2A, NFAM1, NFIB, CFB, FHL2, IRS2, STATH, CDHR4, TNFRSF19, GLDN, SERPINF1, SLC4A11, HSBP1, CXCL6, GSTA4, NRP2, SLC15A3, SHTN1, GALNT5, ATP6V1B2, NCF2, KLF5, MAB21L4, FJX1, DSG2, PKM, LRP5, NOL3, TSPAN4, PLAGL1, PTTG1IP, GPD2, NSUN7, LILRA4, GAPT, BAIAP2L1, TJP3, PTGR1, CAPS2, TTYH3, UPK3B, CEACAM5, GNA15, CAPNS1, CDC50B, ADGRE2, CPM, H2BC5, CNKSR1, RALGPS2, DSC2, FSTL1, ERRFI1, HSPB8, MRAS, CRISP3, BIK, ETV5, RARG, POR, KMO, SNAI1, TRAK1, IGFBP4, FLNB, TCN1, RASSF9, RHOD, PCSK5, FKBP1A, SIGLEC5, UBE2E2, CCDC50, RGL1, SEMA3C, TRNP1, ZNF629, SDR16C5, SPNS2, IL1RAP, P2RY2, KCNMA1, MUCL1, CEACAM6, HNMT, RIOK3, MAML3, SERPINA1, ERICH5, CHP2, GALNTL6, LMNA, FAM174A, NR1D1, KIAA1217, HMGB3, NIPAL2, CNOT12, PLEKHS1, IFTAP, CPEB4, ZNF516, QPCT, GSTA2, UNC5C, TEKT4, HS6ST2, LYZ, CERS6, CAPN14, PDK4, CYP4F11, IER3, FZD5, CLEC4A, CDC42BPA, CLU, SH3RF3, LEKR1, MPZL1, SLC49A3, TMEM158, DTX1, NAMPT, CCL15, GBGT1, CMYA5, IRAK2, LRRC43, SERPINB8, CCDC160, IGF1R, CEP170, WFDC6, PLTP, STARD13, PRR29, IFT43, RGS22, DNAJA4, AK4, IFITM10, MAP1B, SLITRK4, GABRP, CBLC, F13A1, PTK6, TIMP4, CD163L1, NAPRT, P2RY13, KCTD1, TREM2, ARHGEF11, SCGB1A1, LOXL4, TANC1, C1QA, SRPX2, MPDZ, FSTL3, MEIS1, GSDMC, ESRP1, RAPH1, USP6NL, ARHGAP23, ADAMTSL4, AMDHD2, MAP1A, C2CD4B, MUC22, TRIP10, NLRC4, EHF, SLC7A7, PIERCE1, CIT, F11R, MB21D2, SFTA2, CHAC1, MUC15, CDS1, ANKUB1, STEAP3, NCOA4, MACC1, CLCF1, CDC42EP4, NECTIN1, WNT7B, SH2D4A, GAB2, SLC16A3, TMPRSS11A, PIP4P2, PSD3, CADPS2, LRTOMT, MILR1, TEKT1, LNX1, FMNL2, RSPH3, BMP4, MRPL14, H2AC8, EFEMP1, CDCA7L, ANKRD37, CLTA, DUOXA1, HSPA6, PLA1A, HGF, MTMR11, EGR1, LAMC1, BASP1, MACROH2A1, AMPD3, MUC16, ZNF750, TGFA, SHROOM3, IRS1, SDC1, CFAP184, BCL3, MALL, ESRP2, BMP8A, CLEC5A, YAP1, TSPAN13, H2AC6, CCN2, PADI1, ENC1, GJB2, PPP1R14A, ID1, FLVCR2, UNC93B1, ANPEP, KRT4, LURAP1L, TRIO, TFCP2L1, KYNU, BID, C15orf62, LCA5, PPARG, KRT24, FNIP2, TSPAN8, NHERF2, TUBB4B, CXCL1, ABHD5, B3GNT6, ETS2, TTLL10, NR2F6, ACVRL1, CFAP263, SORD, CYSRT1, SNTB1, SH3RF2, TNFSF15, ALKAL1, GK, DSP, C3, WFDC3, PGD, ABHD17C, KRT7, LILRA5, CLDN7, ATF3, CTBP2, STON2, CTSH, BTC, SCNN1B, DHCR24, CCDC78, EHD3, RNF208, SCPEP1, MEX3D, EPS8, TREM1, ABLIM3, FXYD6, TNFAIP2, S100A8, CTXN1, RILP, LTC4S, ITGB6, BBOF1, IRX2, PLSCR1, EFNB2, TUBB1, BLVRB, AMOTL2, BCL11A, ALPL, EFNA1, WLS, BLK, TMPRSS4, CDC42EP2, HSD17B14, NAALADL2, PFN2, IRF8, MYO5C, SQOR, LRRC25, PRXL2A, EFCAB10, MARVELD1, FOLR1, WDFY3, SLC9C1, FPR3, MYOF, TPBG, CCN1, SNX33, GLIS3, PHEX, KITLG, MUC5AC, B4GALNT3, RAET1L, GNG12, PARM1, NTN4, SPACA9, ALDH3B1, GPRC5C, PTK2, ANGPTL1, PTGS1, CP, SPAG17, LACC1, KHDRBS3, A4GALT, TPRA1, CFAP77, CST3, CAPN9, PPT1, RHOBTB3, ARMC3, PVALB, SACK1A, SMARCA1, CBFA2T3, DYDC1, TSPAN33, NRP1, KRT5, RHCG, ZNF474, SLC22A15, LIMCH1, FOXA1, GET1, CXCL3, OTX1, MAFG, TNS3, TNIP1, FOSL1, CES1, HPGDS, SESTD1, SCML1, RHOV, SERPING1, PTAFR, SH3GL3, PTPN12, CPA3, ADAM9, GASK1B, SLC41A2, B3GNT7, TCF4, PDLIM4, SPATA6, CD151, MISP, RPS6KA2, RAB3IL1, SIGLEC9, RIN2, SH3PXD2B, CAPSL, HLA-DQA2, PPIC, C11orf97, RAB31, PARD3B, NPC2, LIPN, AKR1C2, CFAP100, OVOL2, ACOD1, SRC, CLDN12, SIRPB1, EXPH5, PPBP, CELSR2, ECHS1, FZD1, MAPRE3, AGPAT2, INSIG1, PRKAR2B, MMP8, HDC, PRRG2, SMOX, PLAU, UBTD1, ITGAV, TBC1D8, VGLL1, ANKRD65, TLCD1, ADGRL2, RAI14, SIGLEC1, HK2, TRIM2, LAMP1, TREML1, TCF7L2, CACHD1, IL13RA1, TMC4, COL19A1, CLDN1, NOP10, TALDO1, DNER, S100A12, GRHL1, FAM81B, ELOVL7, DLEU7, AP2S1, CMTM4, MEIS2, CEACAM7, CLIC4, CLDN23, GLT1D1, SDCBP2, CFAP65, IL1A, NEU4, CTSZ, LAD1, VANGL1, NBEA, RIBC1, SLC16A9, TMPRSS11D, GNB4, MYL9, CATSPER1, MAMLD1, RNF13, PLK2, PAX8, RUBCNL, TSPAN12, LAMA3, LDAF1, PIP, PPP2CB, CMKLR1, MID1, PCDH1, C2orf81, DNAI2, FMO2, NR4A3, CYP2J2, CPE, PHACTR1, MICALL2, JUP, PHYHD1, CAVIN3, EPHX1, PACRG, CAPG, TSPAN1, PLAUR, LYPD6B, ABHD2, RNF39, ALS2CL, CIMAP1B, ARPC1A, SHB, DHX32, HSD3B7, ZNF438, SYK, PACSIN3, ODAD2, CYFIP1, PPP1R42, ZMIZ1, IL18, SERPINB5, RNASE7, GM2A, CRACR2B, SPMIP6, SNN, SACK1H, QSOX1, AKAP12, LRGUK, LTBR, SDCBP, PIP5K1B, TRPM2, HSBP1L1, MAPK8IP1, EPHB3, PLA2G7, HSPB1, SEZ6L2, CDKN2B, CIMIP2B, CKAP4, RBFOX2, SDK1, OPN3, PAPSS1, ERI2, GRIN3B, JAG1, GP9, SLC5A8, DUOXA2, SH3RF1, FAT1, FAM20A, ASPG, TRIQK, ELF3, TNFRSF21, EPPK1, MAOA, ATP6V0D1, PAK1, ADH1C, ITPKC, DDAH1, TBX3, IL33, CRCT1, AHNAK2, TRIB1, CFAP157, PTPRF, MYEOV, DPYSL3, UGT2A1, RAB10, B3GNT3, IRAK3, ATP2C2, TDP2, CD300LF, CFAP299, STOX1, CAPN1, DUS2, P2RX1, SCEL, HEY1, CPVL, PID1, AADACL2, TP53INP2, LAMB2, NETO1, ZMYND10, ZFHX3, AVPI1, B3GNT5, CHST9, AIF1L, CD40, OSGIN1, MGAM, RSPH4A, SPRR3, CNN3, MGST1, PRSS22, MT1G, DNAAF11, MIDN, KCNK13, BMP3, TNFRSF12A, IL33R, CTSB, EIF4EBP1, RAB39A, RNF141, CFAP90, FABP4, RIPK4, ERBB4, CSF2RB, PLEKHA6, RAPGEFL1, TMPRSS11B, MDH1B, ST3GAL6, TMCC3, VNN1, SH3BP4, MARCKSL1, C9orf152, RASEF, MBOAT7, MLPH, TEAD3, GSN, RNASE1, PTX3, ASPH, DRC10, GNAI1, PAX9, SPINT1, LYNX1-SLURP2, GNS, LYSET, CA2, C6orf118, CCL23, ADGB, TSPAN19, BCAR1, NEURL1B, FLOT1, C7orf57, PRR15L, ARMCX2, CLCA2, ITGB8, P3H2, SYBU, PLXNB1, CIMIP6, MSRB2, TFPI2, LRRC8A, DNAH3, ATP6AP1, CYP2C18, MGLL, MUC2, BICDL2, RTN1, ATP6V1F, ANGPTL4, ITGAM, EMP1, SNCA, INSYN2A, SPTSSA, DYNLT4, GATM, ZG16B, LMTK3, DNAJC5B, ASGR1, FER1L6, CAMSAP3, OTUD1, TASL, FGFR3, EPB41L3, SIGLEC14, DRAM1, C20orf96, IFNGR2, TNFSF13B, RND3, C11orf16, SGMS2, IGF2BP2, BEND7, PLEKHA7, FOXJ1, CAV1, ABTB2, MYZAP, FAM177B, PEA15, FCGBP, SPATA18, NUPR1, SMIM22, RAB4A, SAA1, ZMYND15, SAA4, C17orf107, TMT1A, KRT78, ZNF433, PLS3, CARMIL1, PGRMC1, MAP3K20, DNAAF4, EPAS1, TMIGD3, GJB5, CFAP73, LMO2, LGALS9, ANKRD66, FCGR2B, MTURN, STOX2, BAHCC1, H2BC18, TMEM176B, TFAP2C, TLCD4, MTUS1, NRGN, SLC44A3, LHFPL2, FN1, MNMIP1, RSPH1, PNP, DYNLT5, LRIG3, PKP1, PDGFC, PDP1, ABL2, SPRED1, ODAD4, MROH6, SPTBN2, PKIB, AQP5, EPHA2, CR1, DRC4, PMP22, CFAP95, GMPR, ADH7, ABCA12, CD93, CDA, TLR8, PLIN3, SCARF1, S100P, PHLDA3, STS, SEMA4B, SACK1B, SPRR2A, GPR87, HS3ST1, DYDC2, CD82, GAS2L3, DNAI4, KRT19, INHBB, RBPMS, TUBB2A, MAFB, MNS1, PTS, DDR1, FCGR2A, TMEM51, CGN, BMP2K, IGFBP5, MEF2C, CFAP276, SPRR1A, VNN2, VSIG2, RAB25, ZBBX, CREG1, ME3, TBX1, CDK2AP1, NHS, FPR2, ARHGEF5, HOMER2, CD300C, MUC21, MAGI1, CMTM2, VEGFA, EVPL, DENND5A, NRARP, PHC2, ARHGEF40, CHL1, DCDC1, TXNDC17, MDK, SOX15, SLC15A2, CYB5A, HK3, LIAT1, SYNPO, MSRB1, VSIG4, ATP13A3, STEAP1, COXFA4L3, TRIP6, KIFC3, TNNC2, PDLIM7, LGALSL, TGFB2, MITF, CFP, RBM47, FAM3D, DRC1, HES1, DNAH9, FRMD6, STAP2, MYRF, GADD45B, KLHDC9, FST, SELENBP1, YBX3, PRDX1, CDHR3, TREML4, COX7A1, TMEM232, CPNE8, RGS13, C11orf96, TNFRSF8, SELENOP, GDPD3, STOML3, PCDH7, RBP7, EDN1, TMEM125, TLR4, HCK, EFNB1, A2ML1, PLD4, CIART, SESN2, SEMA3B, HLX, FAM81A, GOLM1, FAM114A1, CDC42EP1, PIH1D2, CFAP57, CCDC187, PNMT, RXRA, PRR18, CALML5, YOD1, PROS1, MERTK, CCDC181, CLIC6, SLC22A23, TENT5B, SERPINB2, MB, SLC16A5, VASH1, PARD3, KRT16, CLMB, NHSL3, TBC1D12, PALMD, CSF3, CD22, WDFY4, FCRL2, HLA-DRB5, CFAP47, CHP1, SLC6A14, PYGL, IL1RN, SOX9, IFITM3, LRRN1, TEX26, HMGN5, PRSS8, C1orf87, KCNK1, HMGA1, MXD1, TMEM88, TCEAL9, NXN, MYCBP, TUBA4B, UTS2B, TPSB2, RAB17, MAP3K19, PLXDC2, PRMT2IP, JPT2, DNAH6, CPA4, MS4A2, C1orf141, SMCO4, GSDME, GNA12, NFIX, TICAM1, SSH3, TXNRD1, FERMT1, RNF223, SEMA3A, LGALS3BP, OLFML2B, ATP9A, VWA5A, SACK1E, CDC42BPB, DNALI1, F3, BAG3, SYNGR1, SLC7A2, IL1R1, ZC2HC1A, FNBP1L, UCHL1, ERICH2, ZNF165, ADPRH, LRRC73, BACE2, GSTA1, TFF1, SERTAD3, BCAS1, PROSER2, LILRA1, NT5E, ANKRD18A, GSTP1, CCNO, ARRDC4, LTA4H, TOX3, FHIP1A, EPB41L1, SLC1A3, TMPRSS13, CD1C, IFI27, CD86, BTBD3, CD24, CSF3R, GCA, ALDH1A2, LY6D, ERICH3, CD79A, WWC2, CKMT1B, GULP1, LRRC23, SDSL, TLR10, SLC36A1, USP43, SYN1, DNAH11, LYN, PNOC, CLEC7A, GNA11, TMEM176A, LPAR1, FOXC1, SGK1, CXCL16, RNF19B, KLHDC8B, C1orf54, AZGP1, CAPN13, FZD2, AGRN, PLD1, SORT1, FCGR1A, GPRC5A, EMILIN2, S100A14, DMD, OMG, EYA2, BCL6, ANXA11, POU2AF3, LRG1, GAA, ANTXR1, ARL4D, FBN2, TMBIM1, CADM4, FAM216B, PGAP4, LIN7A, SERPINB4, SLC7A8, NHSL1, WARS1, SERTAD4, SH3D19, MMP10, TRIM31, C22orf15, RAB36, GRINA, ZNF503, TTC29, SMIM5, MS4A7, RUSC2, KISS1, LPCAT2, SECTM1, PTPRU, PPL, TMTC2, FCHO2, SLITRK6, RAB20, THRB, ATP6V0A1, GAS2L2, DAPK1, SPAG6, TPSAB1, HILPDA, CD9, GPX3, CXCL2, CCSER1, GPC1, SAT1, TPM4, CFAP52, CELSR1, CFAP44, FOLR2, DGAT2, HHLA1, ZDHHC1, CTTN, LCN2, GAS6, GDF15, SLC45A4, ZNF57, MMP14, NUS1, KCNE3, PRKCD, PKHD1L1, SCCPDH, OSCP1, ASGR2, CHST2, CNRIP1, CST6, OLIG1, MS4A14, RIBC2, S100A2, CLEC17A, CCDC60, FZD6, CD80, CCDC74A, ABHD11, POF1B, IL3RA, RSPH9, MS4A8, ALDH1A1, BCAP31, FHAD1, FAM25A, NT5DC2, GABRE, EGFR, TMC5, LILRB2, RNF175, NYNRIN, ANKRD50, MET, PPP1R14C, CSTA, PPM1H, NMB, SCRN1, GNG11, WNT5A, MUC12, EPCAM, NDUFAF3, WNK2, SERPINB1, SPAG8, OCRL, APOC1, DNAJC12, BEND5, MNDA, CFAP210, CFAP96, SOCS6, FABP6, BLOC1S1, PTPN21, IL19, KRT6A, IDH1, LRP3, SLC25A37, CRYBG3, LRRC4, RAB13, GALNT18, SLC25A24, SPRR1B, S100A9, IRF5, TFAP2A, PRSS3, SIRPA, TNS1, CYP4Z1, KLK1, NEBL, RAC1, PFKFB2, STAP1, SPRR2E, BHLHE41, GAREM1, TRIM29, EDN2, IER5L, ACKR3, TJP1, PTGFRN, MPEG1, MAPK15, WWC1, TMEM45B, SH3BGRL2, LSMEM1, VCL, TPST1, HS3ST6, MST1R, SYTL5, C1orf116, LRP6, HHEX, CDH26, LILRB1, PILRA, ALDH1A3, LIF, MUC13, HSPA1A, SLC7A11, TST, PLS1, DRC11, AKAP14, TP53I11, WDR49, CETN2, FUT2, RBP1, F2RL1, DNAAF3, MORN2, CD302, HLA-DMB, GPAT3, OSER1, BRI3, BCKDK, CABCOCO1, CFAP46, NET1, LRRC71, IL20RA, AGAP3, P2RY1, TMEM178B, BCAT1, SERPINB10, KRT17, SWAP70, CAMSAP2, RNASE2, LAMP2, PANX2, CDKN1A, TLR6, CA12, PLD3, SH2B2, RETN, TRPV4, SPIB, MARK1, RHOB, FMO3, SLC26A9, LGALS7, SLC44A1, HES4, FERMT2, P4HA2, SOX4, UBE2D1, USP2, LYPD3, RAB32, CD14, DEPP1, ARMCX1, METTL27, EAF2, PDLIM1, C19orf33, CCDC33, GPX4, PTPRT, DMRTA2, PSAP, IL36RN, MFSD2A, KRT23, NR4A1, NECTIN2, DOCK1, HRH1, APOBEC3A, TP53I3, STEAP4, LCA5L, LPL, EFHC2, ATP12A, CRB3, CDC42BPG, KDF1, EYA4, HVCN1, PTGS2, KCTD11, PKP3, BMP7, CFAP144, SLC44A4, S100A13, UPK1B, TUFT1, BANK1, SIL1, NOS1AP, GPR84, IRX3, DTX4, AGR2, KLK11, FBP1, DNAH5, SLAMF8, C1orf226, TOM1, DNAAF6, SERINC2, SRD5A3, NAGA, LGALS7B, CD19, SPA17, CORO1C, KCNN4, MTSS2, FNDC3B, FOXQ1, UBXN10, ST3GAL4, PRRG4, PLBD1, NRG1, CDK14, CACFD1, CRIP2, DKK1, ZBTB7C, ENTPD3, KIF13A, B9D1, ARHGAP5, DYNLL1, LIFR, GRK3, PRUNE2, CLDN3, MARCKS, DZIP1L, COL21A1, CCL7, FOXE1, G0S2, TNNI2, ELL2, SLC12A7, CLTB, BCL2L1, SASH1, SPINK1, CMTM5, LRRC1, NMU, ADIRF, MMP9, CIMIP1, TMEM231, ALDH3B2, IGSF3, TACSTD2, LONRF3, NTS, IQCK
Column: mmc4.xlsx-airway_Tcell_blacklist-Gene_Symbol
Caption: Tables S5, S6, and **S8**  Table S8. Blacklisted genes for a given cell type for the scRNA-seq analysis, related to Figures 5, 6, and 7

Paper: PMC7951561 (part 1 of 2)
